Paper: PMC10644066
Gene lists read by software from the paper's tables and supplementary files (Rummagene). Names were converted to human gene symbols, whatever the organism studied; row order is not kept.

Column: BLOOD_BLD-2022-018719-mmc1.xlsx-S4_aSHM_regions_and_counts-gene
Caption: Supplemental Tables
Genes (63): ACTB BACH2 BCL11A BCL2 BCL2L11 BCL6 BCL7A BIRC3 BLK BTG1 BTG2 CD44 CD74 CD83 CIITA CXCR4 DTX1 DUSP2 EBF1 ETS1 ETV6 FANK1 FOXP1 GRHPR IGLL5 IL4R IRAG2 IRF1 IRF4 IRF8 ITPKB KLF2 KLHL6 LPP LTB MEF2B MEF2C MS4A1 MYC MYO1E NCOA3 NFKBIZ OSBPL10 P2RX5 PAX5 PIM1 PIM2 POU2AF1 PTPN1 RFTN1 RHOH RUBCNL S1PR2 SEPTIN9 SERPINA9 SGK1 SOCS1 ST6GAL1 TCL1A TMSB4X TSPOAP1 ZCCHC7 ZFP36L1

Column: BLOOD_BLD-2022-018719-mmc1.xlsx-S7_Fisher_test_DLBCLvsFL-gene
Caption: Supplemental Tables
Genes (56): ACTB ATP6AP1 ATP6V1B2 B2M BCL2 BCL6 BTG1 BTG2 CCND3 CD58 CD70 CD79B CD83 CDC50A CDKN2A CREBBP DTX1 DUSP2 EZH2 GNA13 GRHPR H1-2 H1-3 H1-4 H1-5 HLA-B HNRNPD IL4R INO80 IRF4 ITPKB KLF2 KMT2D MGA MYC MYD88 NFKBIA NOTCH2 P2RY8 PCLO PIM1 PIM2 POU2AF1 PRDM1 RRAGC SGK1 SOCS1 STAT6 TBL1XR1 TMSB4X TNFRSF14 TP53 VMA21 WEE1 XPO1 ZC3H12A

Column: BLOOD_BLD-2022-018719-mmc1.xlsx-S9_Fisher_test_GCBvsFL-gene
Caption: Supplemental Tables
Genes (42): ACTB ATP6V1B2 B2M BCL2 BIRC6 CD58 CD83 CREBBP DDX3X DUSP2 FBXO11 GNA13 H1-2 H1-3 H1-4 H1-5 HLA-B IL4R ITPKB JAK1 KMT2D MGA MYC NFKBIA PCLO PRDM1 PRKDC PTPRD RB1 RFX7 RRAGC SGK1 SOCS1 STAT6 TET2 TMSB4X TNFRSF14 TP53 VMA21 WEE1 XPO1 ZC3H12A

Column: BLOOD_BLD-2022-018719-mmc1.xlsx-S10_Fisher_test_EZBvsFL-gene
Caption: Supplemental Tables
Genes (7): B2M CCND3 FBXO11 GNA13 MYC RRAGC TP53

Column: BLOOD_BLD-2022-018719-mmc1.xlsx-S11_Fisher_test_DLBCLvscFL-gene
Caption: Supplemental Tables
Genes (54): ACTB ATP6AP1 ATP6V1B2 B2M BCL2 BCL6 BTG1 BTG2 CD58 CD70 CD79B CD83 CDC50A CREBBP CTSS DUSP2 EZH2 FBXO11 GNA13 H1-2 H1-3 H1-4 H1-5 HLA-B IRF4 ITPKB KLF2 KLHL14 KMT2D LTB MGA MYC MYD88 NOTCH2 P2RY8 PCLO PIM1 POU2AF1 PRDM1 PTPRD RRAGC SGK1 SOCS1 STAT3 STAT6 TBL1XR1 TET2 TMSB4X TNFAIP3 TNFRSF14 TP53 VMA21 ZC3H12A ZFP36L1

Column: BLOOD_BLD-2022-018719-mmc1.xlsx-S12_Fisher_test_dFLvscFL-Feature
Caption: Supplemental Tables
Genes (74): ACTB ATP6AP1 ATP6V1B2 B2M BCL10 BCL2L11 BCL6 BCL7A BIRC6 BLNK BRAF BTK CARD11 CCND3 CD70 CD74 CD79A CD79B CDC50A CSNK2A1 CTSS CUL4B DDX3X DNM2 EBF1 EHD1 EP300 FAS FBXO11 FBXW7 FOXO1 GNA13 GNAI2 H1-5 HLA-B HLA-DMB HVCN1 KLHL6 LCOR LTB MEF2B MEF2C MYC MYD88 MYO1E NFKB1 NFKBIA NOTCH2 PIK3CD PIM1 POU2F2 PPP4C PRKCD PTEN RBM38 RFX7 RHOA RRAGC S1PR2 SBF1 SETD1B SGK1 SOCS1 SPEN STAT3 SYNCRIP TBL1XR1 TET2 TMSB4X TNFAIP3 U2AF1 VMA21 WDTC1 ZFP36L1
